Gene lists read by software from the paper's tables and supplementary files (Rummagene). Names were converted to human gene symbols, whatever the organism studied; row order is not kept.

Genes (56): CNTN2 NPY1R SLC35G1 ANKRD53 KRT5 VLDLR MME SLC25A16 SLC24A3 ECHDC1 DHDDS CYP46A1 MEGF9 PGBD5 VGLL3 APBB1IP COL11A1 HPD ANOS1 NPR3 SCD TMEM182 ACADL CACNA2D1 H2BC4 ENPP3 PLPP1 SPATA9 MECR AKR1C2 ABCD2 AFF2 MTCH2 NPY5R KCNK15 AMOT CAV2 RFESD VWA3A TRIM6 EGFL6 ANGPT1 HACD2 ACSL1 GRIN2B KLHL31 SEMA3C LEP KLB ME1 ELOVL5 FGF13 HSPA12A GASK1B P2RY12 LRRN3
Column: 41598_2020_65936_MOESM1_ESM.docx-2-ENSEMBL_GENE_ID
Caption: We observed that 6**1**  Supplementary Information

Genes (56): ENPP3 SPATA9 FGF13 LRRN3 LEP KLB PLPP1 CAV2 HACD2 ANKRD53 EGFL6 RFESD APBB1IP VLDLR DHDDS CACNA2D1 KLHL31 MECR ANGPT1 P2RY12 NPY5R SEMA3C AMOT MTCH2 VGLL3 KRT5 ELOVL5 RASL10B CNTN2 NPR3 MME ME1 AKR1C2 SCD SLC25A16 ECHDC1 VWA3A HSPA12A ABCD2 SLC35G1 CYP46A1 COL11A1 GRIN2B KCNK15 AFF2 NPY1R ACSL1 PGBD5 MEGF9 TRIM6 ACADL GASK1B SLC24A3 ANOS1 HPD TMEM182
Column: 41598_2020_65936_MOESM1_ESM.docx-2-HGNC_SYMBOL
Caption: We observed that 6**1**  Supplementary Information

Genes (6): FADS2 SCD FADS1 LEP FASN ELOVL5
Column: 41598_2020_65936_MOESM1_ESM.docx-4-Unnamed_1
Caption: We observed that 6**1**  Supplementary Information

Genes (102): C9 SLITRK5 LILRB1 FABP3 APOA1 ACAN OMD IDUA MSN FCN3 CCL25 HPX BCAN GFRA2 CD200 ANGPTL4 ACY1 TNFRSF17 LYVE1 LRPAP1 GNLY NCAM1 FGFR1 BMP1 SERPINA3 CCL14 DCTPP1 PIGR TFPI CNTN1 ANGPT2 TNFAIP6 CKM PLAT KYNU IDS HAVCR2 F10 RTN4R BST1 SELL APOE SERPING1 IBSP SPOCK2 RARRES2 TNFSF8 WIF1 KLK11 KPNA2 CCL7 NRP1 IGF2R RET DKK3 SERPINC1 CD70 TEK CD33 GPNMB CXCL12 SERPINE1 LSAMP PCSK9 APCS BMPR1A F7 ITIH4 TIMP2 SLAMF7 CFI SERPINA1 LY9 ENG PLAUR GP1BA SERPINA4 GHR TNFRSF19 PLG MET CD109 IGFBP2 SERPIND1 FUT5 IL27RA SIGLEC14 ESM1 IL1RAP ACP5 IGFBP1 NTRK3 LEP PLA2G1B INS SHBG FLT4 CTSA CCL16 NCR3 ENPP7 LEPR
Column: 41598_2020_65936_MOESM1_ESM.docx-6-ENTREZ_GENE_SYMBOL
Caption: We observed that 6**1**  Supplementary Information

Paper: PMC7280519
